Paper: PMC6315129
Source: Rummagene, which extracts columns of genes from supplementary tables. Genes are given as human symbols even where the study used another organism, and not in the table's order.

Column: fgene-09-00659.nxml--Gene
Caption: top 10 SNPs associated with the angle of deformation scores are reported in Table **2**  Top ten SNPs associated with angle of deformation scoresGPBP1AMBRA1NRXN3TNRC6CFANCCFTORARRES1PRKAA2
Genes (8): AMBRA1 FANCC FTO GPBP1 NRXN3 PRKAA2 RARRES1 TNRC6C
